Gene lists read by software from the paper's tables and supplementary files (Rummagene). Names were converted to human gene symbols, whatever the organism studied; row order is not kept.

Genes (9): C12orf57, C4A, C3, C2, C9, SUPT20H, C6, C5, C7
Column: sensors-22-02265.nxml--Combination; sensors-22-02265.nxml--Unnamed_0
Caption: **Table 7**  Frame error ratio for all three PLC settingsC0C1C2C3C4C5C6C7C8C9C10C11C12C13C14

Paper: PMC8955784
